Paper: PMC5215681
Source: Rummagene, which extracts columns of genes from supplementary tables. Genes are given as human symbols even where the study used another organism, and not in the table's order.

Column: GLIA-65-138-s007.xls-Sheet0-Upstream_Regulator
Caption: TABLE S4. Upstream Regulators Zebrafish Microglia Transcriptome. 15 Most Significant Upstream Regulators Identified by the IPA Software  Click here for additional data file
Genes (13): CD40LG, CSF1, CSF2, IFNG, IL13, IL1B, IL2, IL6, SPI1, STAT1, TGFB1, TNF, TNFSF11
